Paper: PMC11046089
Source: Rummagene, which extracts columns of genes from supplementary tables. Genes are given as human symbols even where the study used another organism, and not in the table's order.

Column: bdj-12-e121398-s001.docx-8-Unnamed_0
Genes (5): GPANK1, CLIC1, C6orf47, PRB3, BAG6
